Paper: PMC11605469 (part 1 of 3)
Gene lists read by software from the paper's tables and supplementary files (Rummagene). Names were converted to human gene symbols, whatever the organism studied; row order is not kept.

Column: mmc1.xlsx-Table_S3-Cytokine_gene_set
Genes (230): CX3CR1 IL18 IFNAR1 TNFRSF21 TNF TNFRSF25 CSF2 IL37 IFNB1 CSF1 IL21 IL4R IFNGR2 IFNG CXCL10 CXCL16 IL22RA2 CCL19 IL2RG IFNE CXCL9 IL17C TNFAIP8 TNFAIP2 CXCL3 IL6 XCL2 TNFSF4 TNFRSF6B IFNA21 IFNA13 TNFRSF19 CXCL14 TNFSF9 CXCL5 TGFBR3L CCL23 CCL18 IL20 CCL25 IL12RB1 CCR5 IFNL1 IFNA1 MIP CXCR3 IL17B TNFRSF13C IL7R IL31 CCL22 CSF2RB IL1RAP TGFBR2 TNFRSF10D IL17RD CCR9 CXCL2 CXCR6 TNFRSF10B IL1R1 TNFRSF10A IFNA5 TIPE2 TNFRSF1B IL11RA IL5 TGFB3 CCL14 TNFRSF11B IFNA17 IL24 CCR10 CCL2 IL38 TNFSF8 TNFRSF9 TGFBR1 IL4 TNFSF12 IL32 CCL26 IFNL4 IFNK IFNA8 IL1RAPL1 TIPE1 TNFAIP6 TIPE3 IL2RA CXCL1 IL17A CCL16 IL9R CCR2 CCR6 CSF3R IL12A IL12B IL6ST CXCR1 IL2RB IL17RB IFNAR2 IL26 CCL28 CXCL8 IL18R1 IL36B IL3RA IL13RA1 CXCL12 CCL20 IL25 CXCL17 IL4I1 IL2 IL7 IL36G CCL3 IFNA10 IFNA7 CCL21 TNFSF13 IL34 IL17REL CCL13 CXCL11 IL18RAP IL23R IL17RC CCR7 IL33R IFNA14 TGFBR3 CSF1R IL31RA TNFRSF11A CSF2RA TNFSF12-TNFSF13 CXCL13 CCL4 TGFA IL22 CCR8 TNFSF14 IL12RB2 IL15 TNFSF18 IL19 IL17D CCL7 CCL24 IL13 IL13RA2 TNFRSF13B IFNW1 TGFBRAP1 TGFB2 CCL11 IL23A IL10RA IL10RB CCL1 IFNA16 IL10 IFNA2 TNFSF13B CCR1 CCR3 CCRL2 TNFRSF12A TNFSF10 CCL15 IL17RE IL21R TNFRSF4 IL11 IL36R TNFRSF1A IFNA4 IL20RA IL33 IL5RA IL36RN CXCR2 XCL1 CXCL6 CXCR5 TNFSF11 IL36A IL17F TNFRSF8 IL1RN IL15RA IFNLR1 IL3 IL20RB IL9 TNFRSF10C CSF3 IL22RA1 TNFRSF14 IL16 IL6R CCL5 IL27 IL27RA CCL8 IFNGR1 CX3CL1 TNFRSF18 IL18BP CXCR4 IL1R2 TNFSF15 IL17RA IL1A TGFB1I1 TGFBI IL1B IFNL2 CCR4 TNFRSF17 CCL27 IFNL3 IL1RAPL2 CCL17 TNFAIP3 IFNA6

Column: mmc1.xlsx-Table_S4-Unnamed_6
Genes (840): LCK ALDH2 ZDHHC17 HLA-DQB1 FCGR2B TIMP2 GNLY MKI67 KLF4 GAS6 CD72 TUBA1C APMAP TLE4 SMOX MYL9 MS4A7 IKZF2 EOMES PRKAR2B HFE PLAC8 PFN1 RNH1 BLNK HES4 CD69 TNFAIP3 PLEKHO1 CD36 UGCG CD96 PCNA LYAR KIF2A BACH2 HCK GABARAP PPT1 FCRL1 PIK3IP1 PTGDR MAML2 PABPC1 TSHZ2 PDE3B SCN9A NRGN CD24 METRNL TREML1 LAG3 DHFR ANP32B AKAP19 HERPUD1 RPL35A HLA-DOA RPL5 MYLK CALR LGALS3 RPL36AL KCTD12 SPINK2 HLA-DRB5 CDK2AP1 CLU ZEB2 MS4A1 TTC39C RPS23 CTSA CD300H BAALC BANK1 ADK JUNB RPS3 IER2 HLA-DOB RPS12 MYO1G MAF PTPRE AP1S2 SH3YL1 PTPRS KLRB1 SULF2 RPS3A CCL3 ARHGAP6 HBA2 UNC93B1 ANKRD28 NELL2 TRIM58 RUFY1 HLA-DPB1 TNFRSF25 EAF2 CLEC4C CD34 HLA-DPA1 HSP90AA1 LGALS9 CDKN1C CAPG EML4 NDFIP1 GZMK HLA-DMB CD79B TSC22D1 GNPTAB NFKBIA CBLB GYPC POLD4 RPL10A NCK2 NAMPT SMIM24 INPP4B TK1 NFE2 BCL11A RAB11FIP1 CLSPN AQP3 RPS6 RPL22 OAZ1 SLC2A5 EIF2AK1 SMC4 YWHAH FCRLA PGD ITGB1 GIMAP7 CSF1R FCRL6 ARL4C ID2 CD37 OAS1 PTMA HLA-DRA IDH2 RASSF1 C1QA CEBPB MPP1 CNPY3 AKR1C3 LEF1 SRSF7 SLC25A5 SERINC5 EZR CD27 COBLL1 LILRB2 CD247 NPR3 CDT1 ETS1 TCF7L2 NCR1 PF4 NFKBIZ SPN CD8A ITGAM SLC40A1 PLEK SLC25A6 GSTO1 DUSP6 RCAN3 NASP HLA-DQA1 LMNA SLC38A2 CSF3R GYG1 LILRB1 FKBP11 CCDC186 RORA VCL MZT2B SRGN C5AR1 SYPL1 LTK NPC2 VIM RPL34 CLDN5 GADD45B BCL11B ODC1 SEL1L3 MYB PTPN12 SPIB BRD2 FCGRT SOCS1 TSPAN13 RUNX3 MAX RPS27A RRM2 GP9 MBOAT7 HDDC2 CSTA CD19 ACTN1 IL4R IRF8 ANXA1 NREP RPL18A TMEM140 CST7 PHACTR2 LAMP5 DMXL2 TYMP ASF1B RPL18 TUBA1A RPS28 IL2RB RAB32 FGL2 NPM1 GNG7 CD6 CTSZ FLNA HOPX CX3CR1 ANXA2 TRAF4 GPR65 CTSH CRTAP MAP1A RPL29 RPS21 HMGN2 JAK1 TALDO1 CYBA RPS20 HLA-DMA RPL32 CD5 RGS10 TMEM40 NAP1L1 RPL30 RNASE6 EZH2 CLEC2B ENO1 CLEC7A SH2D1B RNF11 PAX5 ATF7IP2 AP2S1 PPP1R14B SH3BGRL2 ILK CALM1 CAVIN2 HCST TYMS PEA15 EEF1B2 LRP1 CFD VCAN EEF1A1 ALOX12 CXCR3 MAPKAPK2 CD79A GRN TRAT1 CAMK4 SCART1 FAM117A GNG2 RPS14 AIF1 GUCY1B1 RPL3 PYHIN1 TUBA1B TBXAS1 MYC SERTAD1 TSPO AOAH FCER1A CD63 SRSF2 SPON2 TMIGD2 PLBD1 HLA-C TCF4 CAT ZNF683 HSH2D UHRF1 TMEM106C MCM7 JCHAIN CLEC10A SECTM1 FABP5 SIGLEC10 FCER2 CPVL PIK3AP1 STOM PAK1 MAFB B2M LY86 CXCR6 IGFBP7 P2RY8 DAB2 CCL5 ATP2B4 S100A6 HADH COL6A2 IL3RA PRNP APEX1 CYB561 LGALS1 BTK ABI3 HMGA1 PLP2 RUNX2 TTC38 TRABD2A KLRF1 GPR171 TPST2 LYST FOS PLPP5 TSPAN3 ODF2L XCL1 LIMS1 TUBB ADISSP GPRIN3 TESPA1 SSBP4 SLC4A10 CLEC1B EEIG1 GBP5 SAMHD1 TUBB4B MSN DDX5 CPNE2 CERK RPL14 RHOC BIRC3 RPS5 CEBPD CD8B NKG7 EFHD2 RORC GP1BA PASK IFITM3 S100A4 STX7 GK5 PDCD4 SLC11A1 VPREB3 NT5C3A RPS6KA4 TGFBR3 CHST12 RPSA RBMS1 S100A10 CYTL1 IER5L TIMP1 LRRK2 LRRC26 MCM4 IL6ST GAPDH TGFBI ENHO RPL4 FCER1G CCL4 RALGPS2 SH2D1A TPM4 PLCB1 RAP1B GSN CD160 RPL36 SOX4 PTPN6 NCAM1 PTGDS FERMT3 SSBP3 STMN1 MAL FYB1 POU2AF1 PLXND1 ACRBP JUN LGALS2 TNFRSF13C NCOA4 PDE5A ABHD17A MPIG6B DDIT4 CYB561A3 RPS4X LILRA4 CD300A CENPU KIF5C SAMD3 SLAMF1 PARVB RGS18 HSP90B1 GNAS HEXIM1 SLC7A7 CPA3 CEP78 SAT1 NUCB2 JAML HMGB2 FGR THBS1 SLC25A37 RUBCNL IL7R LMO4 CTDSPL CENPM CCDC50 HELLS GNG11 MTURN MCTP2 DAPP1 RPL10 NCR3 MEF2C CDKN1A AFF3 DUSP1 ZAP70 ADGRE2 ESAM GZMM PRSS57 DUSP2 SLBP ASCL2 CSRNP1 IFI30 C1orf21 RNF130 SOCS3 CXCR4 IGSF6 FEN1 MATK TPM2 IL13RA1 MDK IGLL5 NRIP1 CD38 HLA-DQA2 TPT1 RAB31 RRBP1 FAM110A EGFL7 CD2 HBB CMTM5 CA2 KLF10 RPS8 MCUB KLRC3 DNAJB1 ARAP2 SELL HMOX1 IGF2R GPBAR1 MPEG1 TBX21 LYN CD3E RBP7 PPBP BLVRB TMEM176B RHOB C19orf38 XCL2 IFITM1 PITPNC1 SERPINA1 LILRB4 FGFBP2 TOB1 SYNE1 SWAP70 TXN BLK DPP4 S100A8 SFT2D2 GAPT ZWINT CIITA C12orf75 OXNAD1 SPOCK2 XBP1 SYK GATA2 MZB1 SYNGR2 S100A11 APOBEC3G CTSS CD33 SPI1 LTB PBXIP1 S100A9 CD3G CD3D HMGB1 TNFRSF1B ZBTB16 KLRD1 UBE2J1 CCL4L2 CLIC3 FTH1 SPARC CD99 WDFY4 IL12RB2 MCM2 TAL1 ALAS2 FTL DGKA CD22 S1PR5 TSPAN33 PGRMC1 CCDC107 PARP8 VSIR NCOR2 IRF7 IL18RAP SERPINB1 ITGB3 ZFAT NCF2 LDLRAP1 GLUL MCM5 CCR7 ERN1 CTSW LST1 PKIG ARHGAP24 C1orf162 F13A1 PRSS23 SYNE2 IFNG HLA-DRB1 NR1D1 CTTN GRAP2 MAP3K7CL ASAH1 ADGRG1 LITAF PDGFA STXBP2 CD74 SNX2 PDE4D HOXA9 ALOX5 RPL19 OFD1 PTMS THEM4 CCR6 SH3BGRL3 HLA-B DERL3 IMPDH2 DTHD1 SMIM14 PF4V1 RPL13 BRI3 CUX1 PPP2R5C LRRC25 SLAMF7 KDSR ZFP36L2 PACSIN1 CXCL16 CMIP ANXA5 VASP CALHM6 BCL2A1 LEPROTL1 CD7 SMPD3 S100A12 LGALSL PPDPF CPPED1 NAAA CTSC PRAM1 UBB DEK CENPF RPL11 JUND CYBB HBA1 POU2F2 CST3 MNDA TMEM123 KLRG1 TNF ARHGAP18 COL19A1 TNFAIP2 PLD4 CDK6 FPR1 SH2D2A CDA KLRC1 MMD RRAS PYCARD MYBL1 IL18 TUBB1 PSAP CD14 ADRB2 NHERF1 ZNF385A SARAF CD40 PRELID1 RPS15A SYTL2 CFP TPI1 CD81 ABLIM1 GZMH CAMK1 SNX22 TAGLN2 MTSS1 FCHSD2 CITED2 ITGA2B TKT IRF4 SNN PAXX PTPN18 TCF7 LAIR2 PTGS1 LILRA5 APLP2 CMC1 LAPTM4B CSTB BID DUT ITM2C PPP1R15A CTSD RPS13 MYOM2 TNFSF13B RPL39 TSC22D3 CHST2 PTCRA HVCN1 GAS2L1 MT2A SEC61B ELK3 IL32 ZFP36 FCMR PNRC1 NCF1 LILRA1 COTL1 PILRA DNASE1L3 LYZ HPGD BEX3 NOSIP GSTP1 RNASET2 CD83 STON2 ADAM28 MSRB3 PECAM1 IFITM2 RPLP0 C12orf57 COLQ CLEC12A HSP90AB1 EIF3E ITGAL CTSB CD1C CDCA7L MCM3 RPL9 GABARAPL1 ALOX5AP CKB SATB1 RPL12 MS4A6A ITGB2 KIR2DS4 HK3 NSG1 SCT RAB27B ITK CXXC5 BRD7 TC2N FOLR3 PRF1 SERPINF1 LYPD2 ATAD2 APP PDLIM1 IER5 SLC15A4 CORO1C ADA MYLIP EEF2 GPX1 SYNGR1 FCGR3A SPCS1 TMEM176A GZMA CD82 DDAH2 FCN1 TUBA4A TYROBP CCDC88A CALM3 TRAPPC10 SELENOS RPS18 RPS25 TLN1 CBX4 OGT GZMB PRDM1

Column: mmc1.xlsx-Table_S5-Differential_expression_genes_in_lymphocytes_between_different_groups
Genes (1541): PICALM UBQLN2 TYROBP MYO1F UTRN MARK3 CEBPD IL18RAP TPT1 VPS51 ARHGAP1 N4BP2L2 ID2 ARHGAP27 CHD1 TMEM204 TBCC ABLIM1 MYL6 CHST2 SMDT1 CALM3 CLSTN1 RASAL3 TMEM65 BOD1L1 HLA-DPA1 PDE7A EXOSC6 YWHAZ AUTS2 EEF1A1 CXCR3 PPP1R16B ERN1 PRKACB CSRNP1 CMTM7 CCDC59 SARAF OGT SBF1 MAP3K1 TLN1 ZYX SYTL2 EHBP1L1 RAB29 CLPTM1L ATP6V1G1 HNRNPU ARRDC2 ITPRIP NME2 NFKBIB ARL4C SLC38A10 LUC7L3 PCSK7 PSMA6 PPP2R5C ACAP2 TSPAN14 CD99 NPAT CD4 PPP1R15A MTDH PTBP1 LASP1 LYL1 ITGAM CALHM6 IRAK1 CRYBG1 SLC25A6 NAP1L4 SH3YL1 CYB561D2 LCP1 DTHD1 TBC1D10C NUDT3 ATXN7 MAPKAPK2 MYL12B ALOX5AP CTSS DDX42 STIM2 SERF2 CDK11B POM121 FOSL2 BAX FGD2 TNKS2 STIP1 SLAMF7 RASA3 RESF1 RAC1 ZEB2 CMTM3 PTPRC GPSM3 HLA-A SPON2 CTDNEP1 AKAP17A PARP4 ABHD17A SFPQ ZBTB11 TCF25 STK24 PREX1 CPNE5 FAM204A NFATC1 UBN1 IFFO2 ZBTB38 SMAD4 IQSEC1 PFN1 REL BRD10 TIPARP PPP3CC TNFSF8 NOP58 GLS LAPTM5 DAZAP2 FCHSD2 RGS2 AAK1 FKBP3 RO60 PTGER4 SKAP2 MAPRE2 CD3G NONO CEP120 LYPLA2 TMEM248 CLIC4 RUNX3 SF3B4 ESYT1 OGFR KLRF1 SMARCA2 HEXD SF3B1 CCDC186 SEL1L3 TAF10 CBLB KRT10 ERGIC1 LAG3 ZMYND11 PNPLA2 HFE CD44 MALT1 CAPNS1 TSPAN33 SMIM14 APOBEC3G DDIT4 CAPRIN1 DDOST NUCLEOLIN TRABD SIPA1 IQGAP2 PMAIP1 CDK17 IFNGR1 COPB2 MYC ERGIC2 EID1 TOB1 CSDE1 RAP1A FGR WHAMM TENT5C SYNE2 TNFRSF13C ARHGAP30 OFD1 CD55 SELENOT ASH1L ROCK1 TAP1 EIF2AK3 ITGAX FCRL6 RFX5 CCDC92 PIK3CG LY86 POLR2A WNK1 WSB1 LYSMD2 OSBPL8 CPNE1 TSPYL1 HMGN3 TNFRSF1A ZC3HAV1 KXD1 PTPRCAP ETS1 RASSF1 SMG1 MAT2B YBX3 JUNB TPP1 CANX FNBP4 TIMP1 POU2F2 AKT3 PITPNC1 KIR2DS4 PRRC2B CXXC5 KIF21B KLRG1 URI1 TXNDC5 CCNY DUSP2 AFF3 EIF2AK2 PECAM1 PCNX1 FYB1 SNTB2 BACH2 CYLD ACTG1 TUBB4B SAMD9 ITGA6 PPP2R5A IPO7 ACIN1 SAMD3 AKNA PPM1K CASP8 CCL4L2 JMJD1C LIMK1 OSBP BIN2 RNF187 ZFR SMIM10L1 SRSF10 IRF2BP2 ARL4A MIDN EIF2S3 DDX21 TRIP12 CD47 SPN ARPC5 LPGAT1 G6PD KIR2DL1 IL12RB2 TLE3 SF1 VCP COL19A1 SSBP3 PTP4A2 HMGN2 HLA-DQA2 PYURF RBL2 EIF4A3 PIK3AP1 CLTC CGGBP1 ADAR ERAP2 CSK EFCAB14 BRD4 SDHC ITGAL CTDSP1 LTB PIK3R1 EIF5B CTNNB1 IDI1 ST6GAL1 NCAM1 AP1G2 RNASEH2C GPX1 NR4A2 MYBL1 FAM117B UBTF CYFIP2 ARHGAP25 PRSS23 SMARCC1 SIN3A RAB11FIP1 TMSB10 GNAI2 ARHGEF18 TRA2B RHOB IRF2BPL BCL7C ITGB1 FTH1 TMEM131 QKI NUDT21 WTAP RHOH FKBP8 CARD11 FCER1G MAP4 MXD4 MIF TCF7 COTL1 RBBP4 TRIM44 RAD23B CD2 SYNGR1 HNRNPK HSPA8 RAP1B BLTP1 SON CD81 DSTN TAGAP CCR2 TGFBR1 CCDC69 AFTPH DIAPH1 ATP2B4 IRAK4 MYO9B IVNS1ABP SSBP1 LSM14A CD48 CDC42 PXN CHD7 SRP14 FCGR3A EIF3G PIP4K2A RWDD1 LCP2 NFX1 NDUFS2 ADA2 BCL2 EIF4G2 PPP1R2 KIDINS220 BCL7A IFITM1 APOL6 AMFR ITM2A TRA2A CAB39 VOPP1 STK4 MTA2 HSH2D TCEA1 BRI3 IRF2 NKTR KMO EIF4EBP2 PRF1 FNTA APBB1IP S1PR4 YWHAB PPCS SORL1 ANAPC5 CSTB PCBP1 DNAJC8 TMEM154 SNRK GORASP2 NEDD9 ITSN2 PTOV1 PARP1 ARHGEF3 GRK2 YWHAH RC3H1 PRRC2C GIMAP7 KPNA4 CTBP1 DIP2A RBMX NCK2 ADRB2 STRAP GBP5 EAPP TNFAIP8 ADGRE5 ZNF92 ARID1B DDX17 PABPN1 ARL6IP5 STAT3 CRIP1 STUB1 VPS37B UCP2 FBRS MBP PDIA3 PDE4B FOS MTPN SH2D2A BRD1 LDHA CD69 PSMB10 TRIR KLRB1 IER5 CTCF LPXN PPDPF RASGRP2 BIRC3 ZNF217 CCNI ATP11B MAP2K2 STOM SPCS3 FURIN U2AF2 MAP4K1 MACF1 P2RY8 DOCK11 SEMA4D IGF2R UBB RBM15B FDFT1 GLIPR1 ADAM10 METRNL MAP4K4 TGFBR2 CD8A MEF2C CCT3 ETV6 KLRC3 SPTAN1 NUFIP2 TMA7 RAB2A KANSL1 KDM2A MYOM2 NAP1L1 CIRSR COLQ RCSD1 TNRC6B SF3A2 PTMS CCNH RCAN3 ACTB CCNG1 VPS4B MARCKS TSC22D4 DDX3X PDCD4 MAPK8IP3 UBE2M CITED4 GHITM CALM1 RASSF5 TXNIP UBC GNLY ZNF318 IKZF1 HEBP2 CCDC88B PARP8 KTN1 S100A6 ARPC2 OAS2 ZFC3H1 OPTN SEC62 YWHAQ PRR5L DYNLL2 CUL3 COL6A2 EPS15 ZFP36L1 REPIN1 SRM DEF6 JUN TFEB GNA12 MEX3C GLO1 BLOC1S4 BTN3A2 STARD7 BATF PRNP CCNDBP1 RNMT FOSB ARL8A STAT1 SBDS MFSD11 PDCD7 SELL ODC1 SPOCK2 OGDH MED15 C16orf54 S1PR1 SATB1 AP1S2 BASP1 GSTP1 ZAP70 CXCR4 BTG2 BTN3A3 CD82 MSN TC2N FKBP5 GADD45B PSMD11 SUZ12 TM9SF2 TMEM165 ACP5 MYADM DYNLRB1 TBC1D1 SUN2 SMARCC2 NFATC2 PIK3IP1 HDAC1 VPS36 SNF8 CHMP7 LY9 ISG20 INPP5D ZC3H15 STK39 OS9 ERAP1 CORO1A CABIN1 TGOLN2 MLLT6 AXIN1 KMT2A SETD2 HSP90AB1 ARHGEF1 FERMT3 RABGAP1L DCAF7 STT3B STT3A CMIP EWSR1 GBP2 PLCB2 ACTN4 CEMIP2 THEMIS2 SF3A1 RAC2 SETX COX4I1 ESYT2 SH3BGRL3 EMD PTEN RAB7A CLIC1 GNA13 MOGS ZFAND3 MAPK1 SH2D1B ANXA11 KLF6 OSBPL5 PRRC2A UBE2Z PPP3R1 BLCAP ARID5B UBLCP1 KHDRBS1 PCF11 TAB2 BAZ2A CALR RBM39 TRAT1 SPI1 GBP4 PLPP5 IL10RA USP24 SESN3 FLI1 RBX1 PLCL2 LLGL2 CYBC1 AKAP11 FCRL1 TSHZ2 ARPC3 S100A11 AHNAK PTPN6 ARID1A SYNCRIP SPIB MCL1 LRP10 ITPKB RIPOR2 PPP1R35 SET CNDP2 HLA-F SLFN12L ALOX5 GRB2 C12orf57 TRIM33 SRSF9 PARP15 LRPPRC SRRM2 WDFY4 IFRD1 CDK9 TMEM259 RBM38 FAM107B ARAP1 GANAB HACD4 CHST11 RNPEPL1 TRADD ELK4 SLFN5 ARAP2 BBX MOB4 DDB1 NFATC3 EZR CALM2 VPS13C JCHAIN ARHGAP45 TTC38 ITCH TUBA1A CD300A GRK6 EIF3M EIF3B PPP1R14B IER2 DDX46 DNM2 TSPYL2 DENND5B TRPC4AP HLA-DQB1 ITGB2 TOMM5 MBD2 PRMT2 TOMM7 SMAP1 GSPT1 ZNF683 GLCCI1 TTC19 CAMK1D TBX21 TRIM28 CTSC ZBTB7A ATP5F1A PLEKHG3 GNB2 BTAF1 MED10 HIPK2 PRKCH PLEKHO1 METTL5 AP3D1 AKT1 MAT2A NICOL1 DDX5 BAG6 FMNL1 PACS1 NBR1 SCAF4 ELF1 C12orf75 ARL5A DYNC1H1 NCOR2 FOXP1 USP22 BCL9L SOD2 HNRNPL CD28 GPR65 PDS5A GATA3 KIF5C AKAP8L VAV3 HNRNPH1 ATP2A3 UBL3 SNX9 FOXO1 PNISR TCP11L2 MAN1A1 ZFP36L2 TAF15 QRICH1 HNRNPDL MYH9 FBL CAPZA1 MAPK1IP1L THEMIS ATP5ME NSA2 LYN VASP TOX TMEM107 IKZF2 ACBD3 C18orf32 MPHOSPH8 CNBP RNF220 ANXA2 NFKB1 UBE2J1 EEF1D CPSF6 BRD7 SF3B3 POLD4 EIF1AX PTPRJ TACC1 ATF7IP PJA2 IFITM3 UQCRB NENF COPA PDE3B HNRNPA3 ERO1A MYD88 HECA UBA1 CD8B PHF3 PABPC1 CASK ADGRG1 SERTAD1 CD74 PPIG CD180 TTC14 PAK2 TAPT1 ADAM8 MAP3K8 CDK13 SMAD3 SIPA1L3 SAMHD1 ANKRD11 LRRFIP1 HECTD4 BRD2 UBXN4 SIGLEC7 CCM2 TPR PTGDR GPI HLA-B RNF126 ATXN7L3B UBQLN1 TSPAN32 MKNK2 NCOA4 CERK ANKRD13A SLC20A1 MORF4L1 LPCAT1 BMP2K LAT HMGB1 NCOA1 SAV1 DOCK2 NME3 SELPLG NR1D1 LNPEP SPTBN1 EEIG1 ZC3H13 CAPN15 SCAF11 RAD21 RIC1 EIF3E GOLGA4 ERCC5 SRGN SLC2A3 RFTN1 SMC6 PSAP SASH3 PSMB8 RNASE6 SERINC3 RELA TUBB FGD3 SYTL3 MGAT1 UBE2R2 PTPN18 SP110 IGFBP7 CYTIP MX1 ZFP36 CHPT1 UNC93B1 HERPUD1 WBP2 NUCB2 KLRC1 STRBP EAF2 FCRLA SETD5 SLC3A2 GDI1 NLRC5 SERINC5 DOCK10 RIC3 E2F5 HBB PPP1R18 UBE2S GSK3A SSB SRRT ZNF652 VCL PIM1 HVCN1 S100A4 FGFBP2 MAP1LC3B LAIR1 MAML2 COX6A1 ZBP1 RTN4 ANXA6 LIX1L PSMA5 RGCC MTSS1 GOLPH3 HLA-E CTSZ CX3CR1 CCDC12 IFI16 PHACTR2 ACSL5 SMAD2 NDUFC1 RUBCNL MYO1G ANXA4 AOAH VCPKMT CYBB PNP HLA-DRB5 PRPF8 CPD PKN1 CTSW GAK ATP5F1B AKR1C3 TRAPPC10 DUSP1 TXNL4A BCAS2 COPG1 PRKCB IL7R HHEX MFNG FAM120B NUMA1 VPS26B TRAF5 PTK2B TAGLN2 THRAP3 DGKA U2SURP DBNL MZT2A CLIC3 ANKRD12 HLA-C SLC15A4 BTG1 UFC1 WAPL CITED2 WDR74 LDLRAP1 TNFAIP3 ARHGAP17 CREBZF TMED2 NBPF14 PLEKHF1 CDKN2D FCER2 TMEM156 KIR3DL1 IL2RB DPP9 CSNK1G2 MAZ PRPF38B SP140 BIN1 ACTR2 PIP4P1 HNRNPAB SP4 RBM26 NRIP1 PTPRA RETREG2 CD6 MYLIP LSP1 CD247 FAM120A PHPT1 ATM VIM PA2G4 GZMA CEP350 SOCS1 RORC JAK1 TMSB4X TMIGD2 CXCR6 PTPN12 HNRNPD TLR10 ST3GAL1 SYNE1 PSMA3 DDX6 XRCC5 ARHGDIA CBX4 SMAP2 CCDC88C TTC3 ICAM2 CELF2 ZBTB1 ORAI1 UPF3A GIMAP6 CRBN SAT2 TRANK1 PLCG2 CXCR2 CIB1 PNRC2 ATRX GCC2 ZBTB16 TBXAS1 SUPT16H NR1D2 ARMH1 INPP4B ITGA4 MAP3K2 ADD1 SLC25A3 SERINC1 TTN CA5B CYCS EEF2 CAST SLC2A4RG LEF1 DYRK2 GDI2 SPEN GZMH NUP210 IFNG WAC XCL2 CLTA ARHGEF6 C22orf39 TM9SF3 PNRC1 SLC4A10 ATP6V0D1 SAT1 SNRNP70 MKRN1 HIVEP2 SNX3 NEMF ACADVL NOLC1 TMPO PSMB9 FAU AEBP2 RNF44 LEPROTL1 PFKL IPCEF1 TLE1 IL16 CD53 PIK3CD JADE2 E2F4 PPP6R1 SELENOH PLCB1 NFKBIA FCMR LARP1 WDR1 CAPN1 PASK WAS CD5 ATXN2L PRKX UBA7 PHC3 IQGAP1 XAF1 OTUD1 RERE NDUFA11 OGA EHD1 IL32 STK17A KDM4C USP34 IRF1 CCL5 RBMS1 RRAS2 GK5 EIF4G3 PELI1 PHKB SCML4 NT5E FXYD5 CCL4 HEXIM1 EPC1 PFDN5 MRFAP1L1 RAB27A BANK1 EFHD2 S100A10 CD7 PRDM1 ALYREF LFNG FLNA PSMD7 MED13L HGS GATAD2A USP15 CD52 CD3E SHISA5 TCTN1 ARHGAP4 KCNA3 SRSF2 STK10 YLPM1 NUCKS1 HSPA5 GABARAP CIRBP TPP2 ZNF107 TSR3 IER5L JARID2 PCBP2 HAVCR2 RIOK3 EIF5 ABI3 MVP RGS3 UBR4 BPTF CDC40 NBEAL2 FBXW5 SSBP4 ODF2L FBRSL1 TUBA1B CXCR5 KMT2E KLRD1 CDV3 ZBED11 ALDOA ATG2A LATS1 KLF13 PLCG1 SRPK2 SLK PARP10 SRSF11 PSD4 CMC1 NKG7 XBP1 SIK3 PSMA4 MSL1 IL6ST HNRNPUL1 TAX1BP1 TASOR ARIH1 NUDT4 USP25 GPS2 PPP2R1A TSC22D3 ASXL1 FAM89B SECISBP2 TP53INP1 INPP4A RETREG1 BLOC1S1 ITK SYT11 BTN3A1 GLRX5 ARPC1B ARRB2 EMP3 ZFPM1 KMT2C RIN3 IDH2 GAPT EGR1 EOMES GSN DUS1L ZNF276 TESPA1 CYB561A3 RAB8B YPEL3 AQP3 CD3D STAT5B FAM50A BZW1 TOP2B LAIR2 PIM2 TRAF3IP3 SLC44A2 MAP7D1 ACLY PIK3R5 ARHGAP9 TNFRSF1B MDFIC KRTCAP2 TAOK3 DCAF5 YBX1 EIF4B UBALD2 MARCKSL1 RNF166 ITGB7 SYNC LCK TMEM238 DENND4C SLC38A2 NEK7 MPRIP MZT2B HERC1 PLEK RAB18 GZMK KLF3 CRTC3 LARP4B BHLHE40 ARL6IP1 ACTN1 CYB561 SSU72 PURA FBXO11 KAT6B ASAH1 REST MBD4 CCND3 SRRM1 VEGFB UBE2H ARHGAP26 CDK5RAP3 CHD3 FCRL3 RAN DBI EMB GTPBP6 FYN PTGER2 NFKBIZ HIPK1 LITAF BAZ1A GLG1 KIAA2013 EIF3F CMPK1 EIF4G1 LTBP3 ARCN1 TCF3 PRP4K PRKD2 CEBPB SYVN1 TTC39C BCL2L1 CNN2 RALBP1 FHIT PIM3 MCM3AP NOP53 RIPOR1 API5 TUBA4A FUS CDKN1B B4GALT1 CYB5R3 SYTL1 NLRC3 PPP1R10 NSMCE3 R3HDM2 CAP1 PAXX CYBA HP1BP3 HLA-DPB1 PBRM1 CCNL2 DENND2D ATP1A1 MARK2 IDS CD83 BNIP2 PBXIP1 PABPC4 MATK YME1L1 NMUR1 DGKZ UBA52 SND1 PLEC MGAT5 POU2AF1 EIF1 RNF130 ERGIC3 JUND TPM3 MEF2A CD79B LAMP1 RHOF CD164 FYRD1 SETD3 PPP4R3A R3HDM4 RANBP9 PRKCA ARFGEF1 NCR3 SRSF7 LIME1 CYTH1 TRIM22 HLA-DRB1 GNB1 TRIM38 NHERF1 SESN1 CTDSP2 KLF2 ANXA1 TCIRG1 ARHGAP15 RBM33 GMIP SMCHD1 RASGRP1 SLAMF6 ACTR3 APOBEC3C COPE CCNL1 TPD52 PGK1 CDC42SE1 OSBPL10 YPEL5 ADH5 SEMA4B SH3BP5 XPO6 NDFIP1 HLA-DQA1 WDR82 NIN DNAJB1 NCKAP1L GNAS GPR183 PUM2 CD27 RAB24 MT2A FAM117A FUBP1 AKAP9 MCUB FTL ARHGDIB HMGA1 GZMB CIITA RAPGEF1 RAB5B DAZAP1 S1PR5 NDUFAF3 ARF6 MCTP2 TLE4 KRI1 GIMAP4 GIMAP2 G3BP1 GRAMD1A TRAK1 WIPF1 METAP2 BLK TAF7 PEBP1 HOPX CCT5 ACAP1 HNRNPF CLEC2D SUPT6H WASF2 PI4KA ITGA5 INTS6 PLAC8 JUP HDGF FLII TMEM203 STK17B DOK2 LGALS1 CCR7 MMP24OS CCL3 ERICH1 SOCS3 NBPF10 ZRANB2 ANKRD13D PSME1 THAP11 RUNX2 PATL2 VAMP2 LTK

Column: mmc1.xlsx-Table_S6-Differential_expression_genes_upregulated_in_at_least_three_types_of_lymphocytes
Genes (292): SRM PRNP ARHGAP45 ARHGEF1 SFPQ IRF1 DDX3X PKN1 FMNL1 VAV3 HFE CTBP1 SNX3 PABPC1 GNAI2 DUSP2 CYFIP2 CGGBP1 EIF5 MYBL1 ARHGAP26 MARCKSL1 MIDN SAMHD1 KLF13 NFKB1 ATP5F1B URI1 JUND NR4A2 GLS POLR2A FCMR CCNY CTDNEP1 VPS13C EIF4G3 CEBPB MFSD11 STIM2 SET SMCHD1 ODC1 MAPK1IP1L HNRNPL MCL1 KLF3 OGT PIP4K2A BCL7C CD69 RBBP4 SF3A1 SMARCA2 CCL4 TUBA1B ETS1 SRSF7 TNKS2 FTH1 RBMS1 CDK17 FAM117A UBE2S RNF187 DAZAP1 RBM38 ZFP36L1 WTAP HLA-DRB5 TCF7 ADD1 KDM4C MYLIP CMPK1 TASOR ASXL1 PREX1 CCDC88C ATF7IP PPP6R1 RAPGEF1 PACS1 IQGAP2 UBALD2 HNRNPH1 SRRM2 ZFP36 NDUFA11 ARF6 PIK3CD YPEL3 MAPK1 MZT2A SMARCC1 AHNAK TLE4 ATP2A3 BHLHE40 UBB RIN3 ARL4C MBD2 DDX5 KLF2 INTS6 GRK6 LEPROTL1 TUBB4B RNPEPL1 PTP4A2 ORAI1 IRF2BP2 LCP2 IER2 RGCC SOCS3 PTEN MYH9 BRD7 TAGLN2 STT3B STK24 PNRC1 DGKZ SIPA1 TTC19 MCTP2 SEMA4D RAC1 TSPYL2 FAM107B GSPT1 PRRC2B SRSF2 SERTAD1 SSU72 TOB1 SUN2 COTL1 RNF220 ZBTB1 MAP4K4 MYO9B STK10 ZFP36L2 PCBP1 BOD1L1 CAPNS1 WHAMM S1PR4 EIF3B MAP2K2 HSP90AB1 CDV3 PPDPF TSC22D3 ALYREF BZW1 PRKCB BTG2 ERN1 JUN MAP7D1 TMEM259 HSPA8 RNF44 VEGFB DNM2 FYN PABPN1 OGA MYADM GNB1 KPNA4 TRIM28 PDS5A SELPLG SLC2A4RG CDC42SE1 USP34 EFHD2 CYBA SLC38A2 CD81 ESYT2 EIF4G2 CSRNP1 SOCS1 HNRNPD KRT10 NAP1L4 UBE2R2 TAGAP SPEN NFATC3 SMAP2 GNB2 TNFAIP3 CALR RUNX3 NFKBIA DUS1L CDKN2D ZBTB7A PITPNC1 CALM2 ATXN2L GADD45B MAZ HSPA5 CITED2 PTGER4 CD55 MATK EEF2 TXNL4A MZT2B DUSP1 TBX21 CDKN1B PTPN18 IER5 DNAJB1 CEBPD NSMCE3 STK17A NCK2 PDE7A NFKBIZ CSK HBB ANKRD11 HNRNPK ABHD17A PPP4R3A MACF1 WAS SELL CSNK1G2 PRRC2A BRD2 HNRNPU ARHGEF18 BTG1 JUNB BRD4 FXYD5 CBX4 RASAL3 FOS CXCR4 SPTAN1 CYTIP CYTH1 PRDM1 SRSF9 USP24 TRAPPC10 HNRNPAB PHF3 NUFIP2 IGF2R LAMP1 NME3 PCNX1 NUP210 MMP24OS DENND4C MKNK2 HEXIM1 AKT1 GNAS ARIH1 NBEAL2 PTPRA SAT1 SSBP4 CDK13 TAF10 GRK2 STUB1 NIN KHDRBS1 KMT2C NONO DDIT4 SETD2 MAT2A CHD3 KMT2A PPP2R5A

Column: mmc1.xlsx-Table_S6-Unnamed_1
Genes (453): PLCG1 DOCK11 ARHGAP9 KLF13 CCDC88C CXXC5 CYBA IRF2BP2 GLRX5 ATP2A3 TLN1 BOD1L1 RAC2 MBD2 DDB1 S1PR1 MACF1 ATP5F1B AHNAK CTDSP1 RBBP4 GSK3A KIF21B MDFIC EZR MCL1 RUNX3 STIM2 G3BP1 CITED2 ATM CUL3 ATXN2L DYRK2 ITGB7 ARHGAP30 STT3B TASOR NME3 RNF187 AKAP17A FKBP8 SUZ12 HNRNPK NFKB1 NAP1L4 ALYREF DGKZ UBALD2 CD6 ACTN4 ANXA6 S1PR4 EIF4EBP2 AKAP8L PIP4K2A CD53 TUBA1B SPTAN1 FXYD5 UBQLN2 WTAP SAMHD1 PTEN UBTF ARHGAP26 SERINC1 GHITM LNPEP RASGRP2 ZNF652 MAP4K4 EPS15 EIF4G1 LCP1 IKZF1 SRRM2 FCRL3 E2F4 VPS26B CSDE1 PURA CD81 SASH3 CYB5R3 SLC2A4RG IL16 ETS1 SPEN CSNK1G2 SRSF9 CRYBG1 NFATC3 FBXW5 LAMP1 MAPK1 PTBP1 SYTL1 ATF7IP CTCF ARF6 JUND SF3A1 HSPA8 OGT CMPK1 DAZAP1 KLF2 TUBB RETREG2 TMEM259 STAT1 MALT1 CPSF6 ARHGAP45 TMEM248 HNRNPF DDX5 RAB18 EFHD2 BZW1 SEMA4D FBRS TBX21 KLRG1 GNB1 LFNG ASXL1 SND1 TRIM22 SLAMF7 RRAS2 IQGAP1 SHISA5 SLK QKI BAG6 S1PR5 ARHGDIA DDX6 PITPNC1 FNTA PTP4A2 COTL1 SLFN12L GNAI2 OGFR PTPRA ORAI1 SNRK CD5 PTPRC GATAD2A DUSP2 ZFP36L2 KMT2A SSBP4 CD164 ERCC5 CTDNEP1 PTPN18 IL2RB CD55 GORASP2 ITGA4 MSN HNRNPU WIPF1 NONO PIM1 ZBTB7A PPP2R5A THAP11 RNF220 YWHAZ NCK2 PABPC1 MAP4 NSMCE3 RNF166 SLC15A4 SMARCC1 GRK6 RNPEPL1 PABPN1 LPCAT1 PSD4 CDKN2D CX3CR1 SET RAPGEF1 CDKN1B MPRIP PRRC2B UBA1 ARL6IP5 ESYT2 CSK UCP2 SETD2 CYFIP2 FYN EWSR1 TMEM238 RASGRP1 PIM2 CCND3 PIK3CD RNF126 GBP5 CDK13 ARHGEF18 MYO9B CAPNS1 AKT1 PRRC2A ADD1 AUTS2 PDIA3 SRM MZT2B TNFAIP8 PCBP1 RIN3 RAD23B POM121 ITK NCOA4 ANKRD11 NHERF1 GRAMD1A MAZ HNRNPAB EEF2 GNB2 R3HDM4 RBM15B PARP10 TRAPPC10 BCL7C TRIM28 KPNA4 PTPRJ CD247 PXN IL18RAP MAP7D1 ZFP36 RBM38 NFATC2 WDR82 YPEL3 RAC1 MATK RAN SPN HSP90AB1 GNA13 ARFGEF1 ERAP1 KHDRBS1 SSU72 CYTH1 STK10 SF3B3 DUS1L GLS NBEAL2 CCM2 XRCC5 STUB1 NIN SYNC LCP2 RAD21 RALBP1 SIPA1 GDI2 NCOA1 NENF WNK1 GNAS BRD4 RASA3 DIAPH1 GRK2 FAM117A SPTBN1 ARL4C MCTP2 NUP210 SMAP2 PTPN6 CBX4 ZAP70 TNKS2 MYH9 STOM CCL4 RASAL3 PRNP GSPT1 SUN2 EOMES CHD3 KCNA3 SELPLG TCF7 TXNIP PACS1 MYBL1 FAM120A PTK2B ARHGAP25 SERINC3 HEBP2 ADAM8 LRPPRC ESYT1 INPP4A CALM2 FGD3 GIMAP6 SLAMF6 TAGLN2 PPP6R1 GLG1 HNRNPL CDC42SE1 MYOM2 ERN1 PGK1 CAB39 FLII AKNA PRDM1 ZNF276 GIMAP4 SMAD2 GPI ABHD17A UBE2R2 VEGFB QRICH1 MTA2 IQGAP2 SYTL2 TXNL4A GDI1 MXD4 PPP1R35 STK24 BRI3 SFPQ EIF3B MMP24OS URI1 NUCLEOLIN TSR3 PDS5A SETX CAPRIN1 THEMIS VAV3 SF3B4 PRPF8 FMNL1 WHAMM PDCD4 ARCN1 RAB5B JADE2 ADAR NUMA1 PPP1R18 HNRNPUL1 PIK3AP1 TTC19 RESF1 RBMS1 GMIP SNX3 SLFN5 BTG1 PRF1 PDE7A ZFP36L1 IL10RA LIX1L BRD7 WBP2 EFCAB14 CXCR4 PRKACB HFE CLSTN1 RNF44 CEBPD TAF10 FCMR YWHAH R3HDM2 EIF4G3 TAGAP RBMX C16orf54 CMTM3 FKBP5 PKN1 ACTR2 PREX1 DENND2D GLCCI1 MKNK2 WAS ARHGEF1 CTNNB1 PNRC1 MAPKAPK2 AP3D1 SMARCA2 DENND4C PCNX1 DDIT4 GANAB PRKCB S100A11 CCNY PLCL2 BIN1 SELL CDV3 IL7R CEBPB LAPTM5 MZT2A HLA-F CTBP1 TOP2B IGF2R FLNA TRIM44 HNRNPD SH2D2A DNM2 RELA FAM107B USP24 PPP4R3A PPP3R1 MAP2K2 XBP1 TGFBR2

Column: mmc1.xlsx-Table_S7-Differential_expression_genes_downregulated_in_at_least_three_types_of_lymphocytes
Genes (87): RAB2A WDR74 RAP1A RAB29 IL32 ARPC5 SYNCRIP PCBP2 CDC42 ARPC1B ZRANB2 PARP1 HMGN2 HLA-B LRRFIP1 ATRX ARPC2 RBM39 CORO1A CD48 XAF1 PAK2 DYNLRB1 LUC7L3 EAPP UQCRB SLC25A6 SELENOH EMB TCEA1 CD8B FYB1 PPM1K SH3BP5 PFDN5 PYURF PNISR TXNIP EIF3M UBXN4 MTDH CNN2 APOL6 ALDOA PLEK MED10 MYO1F YWHAB GABARAP KLF6 GIMAP7 PTPRCAP NLRC3 EPC1 CD2 CCDC12 SCML4 ACTG1 OSBPL8 HLA-A SRSF11 MORF4L1 HLA-DPA1 LITAF PPP1R2 FYRD1 PRMT2 MAPRE2 CD3G LIME1 PPP3CC EIF3F EEF1A1 UBA52 SECISBP2 GRB2 TRA2A DOK2 ROCK1 DCAF7 CD52 ARHGDIB MBP N4BP2L2 TTC14 YME1L1 ACAP1

Column: mmc1.xlsx-Table_S7-Unnamed_1
Genes (71): REL SECISBP2 PCBP2 ARPC1B RAB2A SRSF11 GADD45B CD52 NFKBIA DUSP1 TUBA1A PTPRCAP SRSF7 RBM39 TNFAIP3 EPC1 PPP1R15A MAPRE2 TMSB10 NLRC3 UBXN4 FYRD1 YME1L1 FOS JUNB PMAIP1 N4BP2L2 STK17B SBDS WDR74 TSC22D3 NME2 MED10 WSB1 RNMT MORF4L1 SMDT1 SELENOH IER2 CCNL1 MAP3K8 GABARAP EIF1 HMGN3 ACAP1 PPP1R2 SRSF10 FUS TSPYL2 KLF6 PYURF MPHOSPH8 PPP3CC NKTR ALDOA CIRBP HMGN2 PARP15 PFDN5 SAT1 DYNLRB1 HLA-B NOP58 SYNCRIP SCML4 PNISR TRA2B FOSB TRA2A JUN AKAP9

Column: mmc1.xlsx-Table_S10-Differential_expression_genes_in_NK_cells_from_2_weeks_to_1_month
Genes (802): RNF130 HACD4 FOS HFE AKAP8L RBM38 TLE1 TSPAN14 KIDINS220 KIR2DS4 GADD45B EIF1 ZAP70 UBE2M IQGAP1 HNRNPU UTRN PI4KA EMB DPP9 RALBP1 ZFP36L2 BTN3A3 AUTS2 GSPT1 CLPTM1L SBDS CMPK1 FGD3 CD53 HNRNPUL1 LIME1 PTPRJ SETD2 PLCB1 ADGRG1 MCL1 TLN1 GNAI2 HMGN2 NUFIP2 EIF4G3 VCP MOB4 GLG1 ZC3H15 CTNNB1 SH2D1B TAF10 SRRM2 NR4A2 PITPNC1 GSK3A ERICH1 FAM107B RELA MAT2A TAGLN2 YME1L1 GLS U2SURP VOPP1 EEF1A1 DDIT4 EOMES HDAC1 COPG1 RGS3 CBX4 TMSB10 PTPRCAP SF3B1 POM121 TXNL4A NFKBIB RAB29 PBRM1 MAPK1IP1L SRSF10 FUS ANKRD11 ARFGEF1 TRIM28 BAG6 STK39 SF3A1 STK24 TOMM5 PRRC2B PICALM IQGAP2 NKTR LPCAT1 NDUFA11 SRSF9 MACF1 NME2 PCBP2 HNRNPL FYN KTN1 TNFRSF1A SETD3 XRCC5 MAP4 GBP4 RAB8B CABIN1 MARK2 GANAB TMED2 PRMT2 ARHGAP1 SERTAD1 CLTA GLRX5 CD6 JUN CXCR4 TNFRSF1B PTGER4 CYBA ERCC5 CCNY E2F4 TCEA1 ADAR SELL SECISBP2 HMGN3 RBM15B CARD11 PPP2R5A CCDC12 CEBPB PMAIP1 ERN1 LCP1 ACAP2 TGFBR2 CYTH1 BAZ1A RWDD1 GSN CTBP1 IFITM1 KIF21B CYB561D2 MYBL1 ITGAX OGT CALM2 MAPK1 CPD MAPRE2 SLC38A10 PRR5L OSBPL5 SYTL1 MTPN BRD7 PDCD7 TBX21 BLOC1S1 ACTR2 NFKBIA FGFBP2 ADGRE5 GNA13 ZBTB16 EIF4G1 SRP14 ACLY CD300A KLRG1 CAPRIN1 TAP1 VCL ARHGEF6 APOBEC3C SLFN12L AKNA CEBPD ARHGAP27 NFATC2 KLF6 ATP2B4 ARHGEF1 PPDPF PPP1R2 LPGAT1 SYNC FMNL1 UBALD2 CASP8 SUZ12 CUL3 BIN1 MGAT1 CAPN15 CIRBP ARF6 TUBA1A FYB1 S100A6 PFKL MKNK2 CSDE1 MCTP2 PRPF8 SMARCC1 GABARAP DYNLRB1 SBF1 MBP RASAL3 FAU PLCL2 SNRK ADAM10 ZFP36L1 CXCR2 NSMCE3 STK17B UBE2J1 HP1BP3 LNPEP DYRK2 WHAMM CXXC5 FAM50A AHNAK NBEAL2 PTEN MYLIP SSBP4 SCML4 NCKAP1L ORAI1 INTS6 EIF4EBP2 SAT2 REST UBE2S FLI1 PAK2 PKN1 SRSF2 DENND4C PRRC2C PNRC1 USP24 HIPK2 GRK6 GOLPH3 PIK3AP1 FNTA RUNX3 SLC44A2 KLF2 TTC19 PLEKHG3 TIPARP ITGA4 OGFR BTG2 EIF5B ARRB2 WSB1 HLA-DRB5 TRIM22 FCMR DNM2 ITGAM C12orf57 ARL6IP5 NCOA4 CITED2 MXD4 SPON2 PREX1 ARL8A RASGRP1 PRRC2A HDGF TXNIP CSNK1G2 CCL4L2 USP34 IGF2R BOD1L1 TRIM33 GK5 ARL5A DUSP2 EIF3B MMP24OS NHERF1 C18orf32 DDX5 STT3B ZFP36 IFNGR1 CCT5 DOK2 MYOM2 PABPC1 SIPA1 LYN RNMT RNF166 ALYREF VAV3 SLC2A3 IL2RB MAP2K2 CYFIP2 UCP2 PARP10 GATA3 HBB FLNA S100A11 TRAPPC10 SRGN IL16 PFDN5 URI1 ITGA5 PSAP SLC2A4RG HSPA8 HNRNPAB RASA3 AKAP9 GNAS IER5 BTG1 ZNF652 SAT1 MFSD11 LITAF GDI1 FCRL3 WIPF1 CTSC JARID2 STIM2 ABHD17A PTGDR PPM1K TNKS2 DOCK11 METRNL MAZ B4GALT1 MVP DNAJB1 KRTCAP2 EEF2 HIPK1 PIP4K2A KRT10 IRF1 GPI LASP1 OFD1 GRK2 SNF8 TSC22D3 ARHGAP9 LEPROTL1 UBE2R2 SLFN5 CCDC69 LAIR2 CHST2 UBXN4 MARCKSL1 SNX3 RAC1 RNF220 CDK13 PIK3R5 FURIN PLCG2 AXIN1 SHISA5 CBLB CHD1 ANKRD13D SLAMF7 YPEL3 PRDM1 FBXW5 CCDC88B QRICH1 JADE2 UBB DGKZ VPS26B SYNCRIP YWHAB KPNA4 ROCK1 RAPGEF1 KLRC3 TNFAIP3 SLC15A4 SETX BRD4 RNPEPL1 VASP ITPRIP RAB18 VPS13C ARCN1 PTP4A2 MAN1A1 NDUFS2 FDFT1 PPP3CC HOPX PABPN1 ADH5 CAPN1 CCL4 ATRX WASF2 NFKB1 EFHD2 EHD1 CDK17 SLAMF6 G6PD GIMAP4 SMAP2 PPP4R3A MPHOSPH8 RBM39 BRD2 NAP1L4 KDM4C KIAA2013 NLRC3 DDB1 SYNE2 NUMA1 FKBP8 RAD21 TSR3 MTA2 ZRANB2 CYTIP MAP3K8 MIDN UBN1 BCL2L1 CSK NUP210 CLTC SND1 ATP11B CNN2 TSC22D4 PPP1R15A AKT1 EIF5 ZBTB7A TGFBR1 ATXN2L HNRNPD MZT2B TTC38 ARHGAP30 S1PR1 UBTF CLSTN1 TUBB RBBP4 OGA FXYD5 PTPRC PTPN18 CDV3 ATP2A3 ARL4C CALR RAC2 MIF PARP8 GATAD2A CSRNP1 SRSF7 SMARCA2 IFITM3 PGK1 APOL6 PSD4 MTDH PYURF ACAP1 PNISR APOBEC3G WAC LUC7L3 ATP5F1B ARHGAP45 ZBP1 DENND2D COPA TMA7 PRKX DCAF5 CAPNS1 GORASP2 LRP10 ARPC2 SAMD3 LAIR1 LAPTM5 XCL2 DUS1L MYO1G AAK1 HNRNPF MAT2B ANXA6 ARHGAP26 EWSR1 IER2 MCM3AP CCM2 JUND RAB2A ATM SUPT6H PTPRA CX3CR1 MED15 SLC38A2 THEMIS2 FAM117A PURA JUNB ZFC3H1 CD74 MEX3C SUN2 ATF7IP PTPN12 PLEK GBP2 SSU72 SAMHD1 PRKACB SERINC1 ITGB7 SIGLEC7 ADA2 TUBA1B FGR EZR DDX46 S100A4 KHDRBS1 KLF3 WTAP VPS37B MYO1F TASOR SERINC3 ADD1 G3BP1 CTDSP1 POLR2A TMEM248 FYRD1 ERAP1 CCL3 PIK3CD PIM1 ZFAND3 CTDNEP1 SRRM1 PTBP1 PPP1R35 BZW1 ARIH1 EPC1 EAPP ARHGDIA MED10 ARHGEF3 ESYT2 MATK KLF13 CDKN1B QKI PTPN6 GZMB PLEKHF1 LFNG FTH1 INPP5D SEMA4D STOM NIN MAPKAPK2 GDI2 CDKN2D SET ADAM8 COPB2 CHST11 GZMH PXN FCRL6 MTSS1 DCAF7 PRKCB HEXD WDR74 PPP3R1 CEMIP2 MYO9B BCL7C TLE4 CD69 HLA-A BAX ZBTB1 PCF11 NCOA1 RAD23B SPTBN1 GIMAP7 REL PSMB8 STK17A SSBP3 SMAD2 CTCF ETS1 STK10 GHITM RRAS2 FOSL2 SPN HSP90AB1 MSN NEMF RNF126 ACTN4 UQCRB DOCK2 DDX3X INPP4A HNRNPH1 HMGB1 CD52 IL32 XBP1 MZT2A CCND3 ACADVL ANXA1 LLGL2 KMT2A TMEM259 ATP5F1A CCNL1 CCDC88C RNF187 SRSF11 WDR82 PRKCH NME3 PTGER2 GAK ARPC1B CPSF6 STAT1 ZMYND11 RABGAP1L CMIP TOP2B SLK SF3B4 ALDOA SYTL2 TAGAP IL10RA N4BP2L2 NFATC3 TM9SF2 PPP2R1A ATP6V0D1 NONO DIAPH1 GOLGA4 CD164 RESF1 PTK2B SELENOH CD7 DUSP1 PDIA3 CMTM3 PCSK7 TRANK1 CYBC1 SF3B3 GNB1 TRA2A PIK3CG SASH3 SH2D2A IKZF1 TUBB4B ZFR FAM120A LAMP1 IRF2BP2 HEXIM1 NEDD9 ESYT1 CYB5R3 PDE7A NDUFAF3 SELPLG GIMAP6 WAS ARHGAP25 ZNF276 LIMK1 TNFAIP8 GMIP RNF44 UBA52 RBMS1 AKAP17A HNRNPK STUB1 IL18RAP S1PR4 ABI3 MAP7D1 AP3D1 GBP5 CDC42SE1 MORF4L1 RAP1B MT2A PDS5A THAP11 TM9SF3 CHD3 PRF1 SPEN CD55 YWHAZ S1PR5 ERGIC1 DAZAP1 PRNP RFTN1 LCP2 ITCH NCAM1 PLCB2 CD247 GNB2 NFKBIZ PACS1 SFPQ AKR1C3 OSBPL8 UBA1 MYH9 PARP4 CD81 PPP1R18 BHLHE40 MOGS RAB5B RIN3 PPP6R1 SPTAN1 TSPYL2 SSB GLCCI1 EIF4A3 ARAP1 PCBP1 CD3E ARHGEF18 TRA2B PECAM1 HLA-F ITGAL PDCD4
